Paper: PMC6888893 (part 1 of 3)
Gene lists read by software from the paper's tables and supplementary files (Rummagene). Names were converted to human gene symbols, whatever the organism studied; row order is not kept.

Column: 41422_2019_228_MOESM11_ESM.xlsx-cell_cycle_genes-Table_S6_-_Cycle_gene_TF_database_surface_gene_database_Related_to_Figs_1-3
Caption: Surface markers and TF lists (Supplementary information, Table **S6**)  Supplementary Table S6
Genes (97): ANLN, ANP32E, ATAD2, AURKA, AURKB, BIRC5, BLM, BRIP1, BUB1, CASP8AP2, CBX5, CCNB2, CCNE2, CDC20, CDC25C, CDC45, CDC6, CDCA2, CDCA3, CDCA7, CDCA8, CDK1, CENPA, CENPE, CENPF, CENPU, CHAF1B, CKAP2, CKAP2L, CKAP5, CKS1B, CKS2, CLSPN, CTCF, DLGAP5, DSCC1, DTL, E2F8, ECT2, EXO1, FEN1, G2E3, GAS2L3, GINS2, GMNN, GTSE1, HELLS, HJURP, HMGB2, HMMR, JPT1, KIF11, KIF20B, KIF23, KIF2C, LBR, MCM2, MCM4, MCM5, MCM6, MKI67, MSH2, NASP, NCAPD2, NDC80, NEK2, NUF2, NUSAP1, PCNA, PIMREG, POLA1, POLD3, PRIM1, PSRC1, RAD51, RAD51AP1, RANGAP1, RFC2, RPA2, RRM1, RRM2, SLBP, SMC4, TACC3, TIPIN, TMPO, TOP2A, TPX2, TTK, TUBB4B, TYMS, UBE2C, UBR7, UHRF1, UNG, USP1, WDR76

Column: 41422_2019_228_MOESM11_ESM.xlsx-TFs_data-TF_genes
Caption: Surface markers and TF lists (Supplementary information, Table **S6**)  Supplementary Table S6
Genes (1782): A1CF, ABCF2, ABL1, ACAA1, ACO1, ADARB1, ADNP, ADNP2, AEBP2, AFF4, AGAP2, AGGF1, AGMAT, AHCTF1, AHR, AHRR, AIRE, AKR1A1, ALX1, ALX3, ALX4, ANHX, ANXA1, ANXA11, APEX1, APEX2, AR, ARFGAP1, ARG1, ARG2, ARID3A, ARID3B, ARID3C, ARID5A, ARID5B, ARNT, ARNT2, ARX, ASAP3, ASCC1, ASCL1, ASCL2, ASH2L, ASPSCR1, ATF1, ATF2, ATF3, ATF4, ATF5, ATF6, ATF6B, ATF7, ATOH1, ATOH7, ATOH8, AVEN, BACH1, BACH2, BAD, BANP, BARHL1, BARHL2, BARX1, BARX2, BATF, BATF3, BAX, BBX, BCL11A, BCL11B, BCL3, BCL6, BCL6B, BCLAF1, BDP1, BHLHA15, BHLHE22, BHLHE23, BHLHE40, BHLHE41, BMAL1, BMAL2, BNC1, BNC2, BOLL, BORCS8-MEF2B, BPTF, BRCA1, BRF1, BRF2, BSX, C19orf25, CANX, CARF, CAT, CBFA2T2, CBFB, CBX7, CCDC169-SOHLH2, CCDC25, CCN5, CCNT2, CD59, CDC5L, CDK2AP1, CDX1, CDX2, CDX4, CEBPA, CEBPB, CEBPD, CEBPE, CEBPG, CEBPZ, CELF4, CELF5, CELF6, CENPB, CERS2, CERS3, CERS4, CERS5, CERS6, CFL2, CHD2, CHURC1, CIC, CKMT1B, CLK1, CLOCK, CNOT3, CNOT4, CNOT6, CPEB1, CPSF4, CPTP, CREB1, CREB3, CREB3L1, CREB3L2, CREB5, CREBL2, CREBZF, CREM, CRTC2, CRX, CSNK2B, CSTF2, CTBP1, CTCF, CTCFL, CTNNB1, CUX1, CUX2, CXXC1, CYB5R1, CYCS, DAB2, DAZAP1, DBP, DBX1, DBX2, DDIT3, DDX20, DDX4, DDX43, DDX53, DEAF1, DGCR8, DHX36, DIABLO, DIS3, DLX1, DLX2, DLX3, DLX4, DLX5, DLX6, DMAP1, DMBX1, DMC1, DMRT1, DMRT2, DMRT3, DMRTA1, DMRTA2, DMRTB1, DMRTC2, DNAJC21, DNMT1, DNMT3A, DNTTIP1, DPRX, DR1, DRGX, DTL, DUS3L, DUSP22, DUSP26, DUX4, DUXA, E2F1, E2F2, E2F3, E2F4, E2F5, E2F6, E2F7, E2F8, E4F1, EBF1, EBF2, EBF3, EBF4, ECSIT, EDN1, EEF1AKMT3, EEF1D, EGR1, EGR2, EGR3, EGR4, EHF, EIF5A2, ELF1, ELF2, ELF3, ELF4, ELF5, ELK1, ELK3, ELK4, EMX1, EMX2, EN1, EN2, ENO1, EOMES, EP300, EPAS1, ERF, ERG, ESR1, ESR2, ESRP1, ESRP2, ESRRA, ESRRB, ESRRG, ESX1, ETFB, ETS1, ETS2, ETV1, ETV2, ETV3, ETV4, ETV5, ETV6, ETV7, EVX1, EVX2, EWSR1, EXO5, EXOSC3, EZR, FAAP24, FANK1, FBXL19, FERD3L, FEV, FEZ1, FEZF1, FEZF2, FGF19, FHL2, FIGLA, FIP1L1, FIZ1, FLI1, FOS, FOSB, FOSL1, FOSL2, FOXA1, FOXA2, FOXA3, FOXB1, FOXB2, FOXC1, FOXC2, FOXD1, FOXD2, FOXD3, FOXD4, FOXD4L1, FOXD4L3, FOXD4L4, FOXD4L5, FOXD4L6, FOXE3, FOXF1, FOXF2, FOXG1, FOXH1, FOXI1, FOXJ1, FOXJ2, FOXJ3, FOXK1, FOXK2, FOXL1, FOXL2, FOXM1, FOXN1, FOXN2, FOXN3, FOXN4, FOXO1, FOXO3, FOXO4, FOXO6, FOXP1, FOXP2, FOXP3, FOXP4, FOXQ1, FOXR1, FOXR2, FOXS1, FUBP1, GABPA, GABPB1, GADD45A, GAR1, GATA1, GATA2, GATA3, GATA4, GATA5, GATA6, GBX1, GBX2, GCM1, GCM2, GFI1, GFI1B, GIT2, GLI1, GLI2, GLI3, GLI4, GLIS1, GLIS2, GLIS3, GLYCTK, GMEB1, GMEB2, GOT1, GPAM, GPANK1, GPD1, GRHL1, GRHL2, GRHL3, GRHPR, GSC, GSC2, GSX1, GSX2, GTF2A1, GTF2A1L, GTF2A2, GTF2B, GTF2H3, GTF2I, GTF2IRD1, GTF3A, GTF3C2, GTF3C5, GTPBP1, GTPBP6, GZF1, H1-10, H2AC21, H2AZ1, H2BC15, H2BC21, HADHB, HAND1, HAND2, HBP1, HCFC2, HCLS1, HDAC1, HDAC2, HDAC3, HDAC8, HDX, HELT, HES1, HES2, HES4, HES5, HES6, HES7, HESX1, HEY1, HEY2, HEYL, HHAT, HHEX, HIC1, HIC2, HIF1A, HIF3A, HINFP, HIRIP3, HIVEP1, HIVEP2, HIVEP3, HLCS, HLF, HLTF, HLX, HMBOX1, HMG20A, HMG20B, HMGA1, HMGA2, HMGB1, HMGB2, HMGB3, HMGB4, HMX1, HMX2, HMX3, HNF1A, HNF1B, HNF4A, HNF4G, HNRNPA0, HNRNPA1, HNRNPC, HNRNPH3, HNRNPLL, HOMEZ, HOXA1, HOXA10, HOXA11, HOXA13, HOXA2, HOXA3, HOXA4, HOXA5, HOXA6, HOXA7, HOXA9, HOXB1, HOXB13, HOXB2, HOXB3, HOXB4, HOXB5, HOXB6, HOXB7, HOXB8, HOXB9, HOXC10, HOXC11, HOXC12, HOXC13, HOXC4, HOXC5, HOXC6, HOXC8, HOXC9, HOXD1, HOXD10, HOXD11, HOXD12, HOXD13, HOXD3, HOXD4, HOXD8, HOXD9, HP1BP3, HSF1, HSF2, HSF4, HSFY1, HSFY2, HSPA1L, HSPA5, HTATIP2, HUNK, ID1, ID2, ID4, IKZF1, IKZF2, IKZF3, IKZF4, IKZF5, IL21, IL24, ILF2, ING3, ING4, INSM1, INSM2, IRF1, IRF2, IRF3, IRF4, IRF5, IRF6, IRF7, IRF8, IRF9, IRX1, IRX2, IRX3, IRX4, IRX5, IRX6, ISL1, ISL2, ISX, IVD, JAZF1, JDP2, JRK, JRKL, JUN, JUNB, JUND, KCNIP1, KDM2A, KDM2B, KDM4A, KDM4B, KDM4C, KDM4D, KDM4E, KDM5A, KDM5D, KDM7A, KHDC4, KIF22, KLF1, KLF10, KLF11, KLF12, KLF13, KLF14, KLF15, KLF16, KLF17, KLF18, KLF2, KLF3, KLF4, KLF5, KLF6, KLF7, KLF8, KLF9, KLRG1, KMT2A, KRABD5, LARP1, LARP4, LAS1L, LBX1, LBX2, LCORL, LEF1, LHX1, LHX2, LHX3, LHX4, LHX5, LHX6, LHX8, LHX9, LIN28A, LIN28B, LMO2, LMX1A, LMX1B, LRRFIP1, LSM6, LTF, LUZP1, LUZP2, LYL1, MACROH2A1, MAF, MAFA, MAFB, MAFF, MAFG, MAFK, MAGEA8, MAGED4, MAGEF1, MAGOH, MAP4K2, MAPK1, MAX, MAZ, MBD1, MBD2, MBTPS2, MCTP2, MDM2, MECOM, MECP2, MED30, MEF2A, MEF2B, MEF2C, MEF2D, MEIS1, MEIS2, MEIS3, MELK, MEOX1, MEOX2, MESP1, METTL14, METTL3, MEX3C, MGA, MIEF1, MIOS, MITF, MIXL1, MKX, MLX, MLXIP, MLXIPL, MNT, MNX1, MORN1, MRPL1, MRPL2, MRPS25, MSC, MSI1, MSI2, MSRA, MSRB3, MSX1, MSX2, MTERF1, MTF1, MTHFD1, MXD1, MXD3, MXD4, MXI1, MYB, MYBL1, MYBL2, MYC, MYCL, MYCN, MYEF2, MYF5, MYF6, MYLK, MYNN, MYOD1, MYOG, MYPOP, MYRF, MZF1, NAGS, NANOG, NANOGP8, NANOS1, NAP1L1, NCALD, NCBP2, NCOR1, NCOR2, NELFA, NELFB, NEUROD1, NEUROD2, NEUROG1, NEUROG2, NEUROG3, NF1, NFAT5, NFATC1, NFATC2, NFATC3, NFATC4, NFE2, NFE2L1, NFE2L2, NFE2L3, NFIA, NFIB, NFIC, NFIL3, NFIX, NFKB1, NFKB2, NFYA, NFYB, NFYC, NHLH1, NHLH2, NKX1-1, NKX1-2, NKX2-1, NKX2-2, NKX2-3, NKX2-4, NKX2-5, NKX2-6, NKX2-8, NKX3-1, NKX3-2, NKX6-1, NKX6-2, NKX6-3, NME1, NMI, NMRAL1, NNT, NOBOX, NOC2L, NONO, NOTO, NPAS2, NPAS4, NPDC1, NR0B1, NR1D1, NR1D2, NR1H2, NR1H3, NR1H4, NR1I2, NR1I3, NR2C1, NR2C2, NR2E1, NR2E3, NR2F1, NR2F2, NR2F6, NR3C1, NR3C2, NR4A1, NR4A2, NR4A3, NR5A1, NR5A2, NR6A1, NRF1, NRL, NUCB1, NUP107, NUP133, NXPH3, ODC1, OLIG1, OLIG2, OLIG3, ONECUT1, ONECUT2, ONECUT3, OSR1, OSR2, OTP, OTUD4, OTX1, OTX2, OVOL1, OVOL2, OVOL3, P4HB, PARP1, PATZ1, PAX1, PAX2, PAX3, PAX4, PAX5, PAX6, PAX7, PAX8, PAX9, PAXIP1, PBX1, PBX2, PBX3, PBX4, PCK2, PDCD11, PDE6H, PDLIM5, PDS5A, PDX1, PEG3, PGAM2, PGR, PHF12, PHF2, PHF21A, PHF8, PHLDA2, PHOX2A, PHOX2B, PHTF1, PICK1, PIK3C3, PIR, PITX1, PITX2, PITX3, PKM, PKNOX1, PKNOX2, PLAG1, PLAGL1, PLAGL2, PLG, POLD2, POLE3, POLE4, POLI, POLR2A, POLR3A, POLR3G, POU1F1, POU2AF1, POU2F1, POU2F2, POU2F3, POU3F1, POU3F2, POU3F3, POU3F4, POU4F1, POU4F2, POU4F3, POU5F1, POU5F1B, POU6F1, POU6F2, PPARA, PPARD, PPARG, PPARGC1A, PPP1R10, PPP2R3B, PPP5C, PQBP1, PRDM1, PRDM10, PRDM11, PRDM12, PRDM13, PRDM14, PRDM15, PRDM16, PRDM4, PRDM5, PRDM6, PRDM9, PRDX5, PRKAA1, PRKAA2, PRNP, PROP1, PROX1, PROX2, PRRX1, PRRX2, PSMA6, PSMC2, PSMD12, PTCD1, PTF1A, PTPMT1, PUM3, PURA, PURG, R3HDM2, RAB14, RAB18, RAB2A, RAB7A, RAD21, RAN, RARA, RARB, RARG, RAX, RAX2, RB1, RBAK, RBBP5, RBBP9, RBFOX2, RBM17, RBM22, RBM3, RBM42, RBM7, RBM8A, RBMS1, RBPJ, RBPJL, REL, RELA, RELB, REST, RFC2, RFC3, RFX1, RFX2, RFX3, RFX4, RFX5, RFX6, RFX7, RFX8, RFXANK, RFXAP, RHOXF1, RIOK2, RLF, RNASEH2C, RNF114, RNF138, RO60, RORA, RORB, RORC, RPL35, RPL6, RPP25, RPS10, RPS4X, RPS6KA5, RREB1, RTL8A, RUFY3, RUNX1, RUNX2, RUNX3, RUVBL1, RXRA, RXRB, RXRG, SALL1, SALL2, SALL3, SALL4, SATB1, SCAND1, SCMH1, SCRT1, SCRT2, SCX, SEBOX, SEMA4A, SETBP1, SETDB1, SF1, SF3B1, SFPQ, SFT2D1, SHOX, SHOX2, SIM1, SIM2, SIN3A, SIRT6, SIX1, SIX2, SIX3, SIX4, SIX5, SIX6, SLC18A1, SMAD1, SMAD2, SMAD3, SMAD4, SMAD5, SMAD6, SMAD7, SMAD9, SMAP2, SMARCA1, SMARCA5, SMARCC1, SMARCC2, SMC3, SMPX, SMUG1, SNAI1, SNAI2, SNAI3, SNAPC4, SNAPC5, SND1, SNRNP70, SNRPB2, SOCS4, SOD1, SOHLH2, SOX1, SOX10, SOX11, SOX12, SOX13, SOX14, SOX15, SOX17, SOX18, SOX2, SOX21, SOX3, SOX30, SOX4, SOX5, SOX6, SOX7, SOX8, SOX9, SP1, SP110, SP2, SP3, SP4, SP5, SP6, SP7, SP8, SP9, SPAG7, SPATS2, SPDEF, SPI1, SPIB, SPIC, SPR, SPZ1, SRBD1, SREBF1, SREBF2, SRF, SRP9, SRRM3, SRY, SSBP3, SSRP1, SSX2, SSX3, STAT1, STAT2, STAT3, STAT4, STAT5A, STAT5B, STAT6, STAU2, STK40, STUB1, SUCLG1, TAF1, TAF1A, TAF7, TAF9, TAGLN2, TAL1, TAL2, TBP, TBPL1, TBPL2, TBR1, TBX1, TBX10, TBX15, TBX18, TBX19, TBX2, TBX20, TBX21, TBX22, TBX3, TBX4, TBX5, TBX6, TBXT, TCEAL2, TCEAL6, TCF12, TCF15, TCF21, TCF23, TCF24, TCF3, TCF4, TCF7, TCF7L1, TCF7L2, TCFL5, TEAD1, TEAD2, TEAD3, TEAD4, TEF, TERF1, TERF2, TET1, TFAM, TFAP2A, TFAP2B, TFAP2C, TFAP2D, TFAP2E, TFAP4, TFCP2, TFCP2L1, TFDP1, TFDP2, TFDP3, TFE3, TFEB, TFEC, TFF3, TGIF1, TGIF2, TGIF2LX, TGIF2LY, THAP1, THAP12, THAP5, THOC2, THRA, THRB, TIA1, TIGD1, TIGD2, TIGD3, TIGD4, TIGD5, TIGD6, TIGD7, TIMELESS, TIMM44, TIMM8A, TLX1, TLX2, TLX3, TMEM33, TOB2, TOPORS, TP53, TP63, TP73, TPI1, TPPP, TRAF4, TRIB1, TRIB2, TRIB3, TRIM21, TRIM28, TRIM69, TRIP10, TRMO, TRMT1, TRPS1, TSC22D4, TSN, TSNAX, TULP1, TWIST1, TWIST2, U2AF1, UBB, UBE2K, UBE2V1, UBP1, UBTF, UBXN1, UGP2, UNCX, UQCRB, USF1, USF2, USP39, UTP18, VAMP3, VAX1, VAX2, VDR, VENTX, VEZF1, VPS4B, VPS72, VSX1, VSX2, WDR83, WT1, XBP1, XG, XRCC1, YBX1, YEATS4, YOD1, YWHAE, YWHAZ, YY1, YY2, ZBED1, ZBED6, ZBTB1, ZBTB11, ZBTB12, ZBTB14, ZBTB16, ZBTB18, ZBTB2, ZBTB20, ZBTB22, ZBTB24, ZBTB25, ZBTB26, ZBTB3, ZBTB33, ZBTB34, ZBTB35, ZBTB38, ZBTB39, ZBTB4, ZBTB40, ZBTB41, ZBTB42, ZBTB43, ZBTB44, ZBTB45, ZBTB46, ZBTB47, ZBTB49, ZBTB5, ZBTB6, ZBTB7A, ZBTB7B, ZBTB7C, ZBTB8B, ZC3H7A, ZCCHC14, ZCCHC17, ZDHHC15, ZDHHC24, ZDHHC5, ZEB1, ZEB2, ZFHX2, ZFHX3, ZFP1, ZFP14, ZFP2, ZFP3, ZFP30, ZFP37, ZFP41, ZFP42, ZFP57, ZFP62, ZFP64, ZFP69, ZFP69B, ZFP82, ZFP90, ZFP91, ZFP92, ZFPM1, ZFX, ZFY, ZHX1, ZHX2, ZHX3, ZIC1, ZIC2, ZIC3, ZIC4, ZIC5, ZIK1, ZIM2, ZIM3, ZKSCAN1, ZKSCAN3, ZKSCAN4, ZKSCAN5, ZKSCAN7, ZKSCAN8, ZMAT2, ZMAT4, ZNF10, ZNF100, ZNF101, ZNF107, ZNF112, ZNF114, ZNF117, ZNF12, ZNF121, ZNF124, ZNF132, ZNF133, ZNF134, ZNF135, ZNF136, ZNF138, ZNF14, ZNF140, ZNF141, ZNF143, ZNF146, ZNF148, ZNF154, ZNF155, ZNF157, ZNF16, ZNF160, ZNF165, ZNF169, ZNF17, ZNF174, ZNF175, ZNF177, ZNF18, ZNF180, ZNF181, ZNF182, ZNF184, ZNF189, ZNF19, ZNF195, ZNF197, ZNF2, ZNF20, ZNF200, ZNF202, ZNF205, ZNF207, ZNF208, ZNF211, ZNF212, ZNF213, ZNF214, ZNF215, ZNF217, ZNF219, ZNF22, ZNF222, ZNF223, ZNF224, ZNF225, ZNF226, ZNF227, ZNF23, ZNF230, ZNF232, ZNF233, ZNF234, ZNF235, ZNF236, ZNF239, ZNF24, ZNF248, ZNF25, ZNF250, ZNF251, ZNF253, ZNF254, ZNF256, ZNF257, ZNF26, ZNF260, ZNF263, ZNF264, ZNF266, ZNF267, ZNF273, ZNF274, ZNF275, ZNF276, ZNF28, ZNF280A, ZNF280B, ZNF281, ZNF282, ZNF283, ZNF284, ZNF285, ZNF286A, ZNF287, ZNF296, ZNF3, ZNF30, ZNF300, ZNF302, ZNF304, ZNF311, ZNF316, ZNF317, ZNF319, ZNF32, ZNF320, ZNF322, ZNF324, ZNF324B, ZNF326, ZNF329, ZNF331, ZNF333, ZNF334, ZNF335, ZNF337, ZNF33A, ZNF33B, ZNF34, ZNF341, ZNF343, ZNF345, ZNF35, ZNF350, ZNF354A, ZNF354B, ZNF354C, ZNF358, ZNF362, ZNF366, ZNF367, ZNF37A, ZNF382, ZNF383, ZNF384, ZNF385A, ZNF391, ZNF394, ZNF396, ZNF397, ZNF398, ZNF404, ZNF407, ZNF408, ZNF41, ZNF410, ZNF414, ZNF415, ZNF416, ZNF417, ZNF418, ZNF419, ZNF420, ZNF423, ZNF425, ZNF426, ZNF429, ZNF43, ZNF430, ZNF431, ZNF432, ZNF433, ZNF436, ZNF438, ZNF439, ZNF44, ZNF440, ZNF441, ZNF442, ZNF443, ZNF444, ZNF445, ZNF449, ZNF45, ZNF451, ZNF454, ZNF460, ZNF461, ZNF467, ZNF468, ZNF470, ZNF471, ZNF479, ZNF48, ZNF480, ZNF483, ZNF484, ZNF485, ZNF486, ZNF490, ZNF491, ZNF492, ZNF493, ZNF496, ZNF497, ZNF500, ZNF501, ZNF502, ZNF503, ZNF506, ZNF507, ZNF510, ZNF513, ZNF514, ZNF516, ZNF517, ZNF519, ZNF521, ZNF524, ZNF525, ZNF526, ZNF527, ZNF528, ZNF529, ZNF530, ZNF532, ZNF534, ZNF536, ZNF540, ZNF541, ZNF543, ZNF544, ZNF546, ZNF547, ZNF548, ZNF549, ZNF550, ZNF551, ZNF552, ZNF554, ZNF555, ZNF556, ZNF557, ZNF558, ZNF559, ZNF560, ZNF561, ZNF562, ZNF563, ZNF564, ZNF565, ZNF566, ZNF567, ZNF568, ZNF569, ZNF57, ZNF570, ZNF571, ZNF572, ZNF573, ZNF574, ZNF575, ZNF577, ZNF578, ZNF579, ZNF580, ZNF581, ZNF582, ZNF583, ZNF584, ZNF585A, ZNF585B, ZNF586, ZNF587, ZNF589, ZNF592, ZNF594, ZNF595, ZNF596, ZNF597, ZNF598, ZNF599, ZNF600, ZNF605, ZNF606, ZNF607, ZNF610, ZNF611, ZNF613, ZNF614, ZNF615, ZNF616, ZNF619, ZNF620, ZNF621, ZNF622, ZNF623, ZNF624, ZNF625, ZNF626, ZNF627, ZNF628, ZNF629, ZNF630, ZNF639, ZNF641, ZNF646, ZNF648, ZNF649, ZNF652, ZNF653, ZNF654, ZNF655, ZNF658, ZNF66, ZNF660, ZNF662, ZNF664, ZNF665, ZNF667, ZNF668, ZNF669, ZNF670, ZNF671, ZNF672, ZNF674, ZNF675, ZNF676, ZNF677, ZNF678, ZNF679, ZNF680, ZNF681, ZNF682, ZNF683, ZNF684, ZNF687, ZNF688, ZNF689, ZNF69, ZNF691, ZNF692, ZNF695, ZNF696, ZNF697, ZNF699, ZNF7, ZNF70, ZNF700, ZNF701, ZNF705A, ZNF705D, ZNF705G, ZNF706, ZNF707, ZNF708, ZNF709, ZNF71, ZNF710, ZNF711, ZNF713, ZNF714, ZNF716, ZNF717, ZNF718, ZNF721, ZNF726, ZNF727, ZNF729, ZNF730, ZNF732, ZNF735, ZNF736, ZNF74, ZNF740, ZNF746, ZNF749, ZNF75A, ZNF75D, ZNF76, ZNF761, ZNF763, ZNF764, ZNF765, ZNF766, ZNF768, ZNF77, ZNF770, ZNF771, ZNF772, ZNF773, ZNF774, ZNF775, ZNF776, ZNF777, ZNF778, ZNF780A, ZNF780B, ZNF782, ZNF784, ZNF785, ZNF786, ZNF787, ZNF789, ZNF79, ZNF790, ZNF791, ZNF792, ZNF793, ZNF799, ZNF8, ZNF80, ZNF800, ZNF805, ZNF808, ZNF81, ZNF813, ZNF814, ZNF816, ZNF823, ZNF827, ZNF829, ZNF83, ZNF830, ZNF831, ZNF835, ZNF836, ZNF837, ZNF84, ZNF841, ZNF844, ZNF845, ZNF846, ZNF85, ZNF853, ZNF860, ZNF875, ZNF878, ZNF879, ZNF880, ZNF883, ZNF891, ZNF90, ZNF91, ZNF92, ZNF93, ZNF98, ZNF99, ZRSR2, ZSCAN1, ZSCAN10, ZSCAN12, ZSCAN16, ZSCAN18, ZSCAN2, ZSCAN20, ZSCAN21, ZSCAN22, ZSCAN23, ZSCAN25, ZSCAN26, ZSCAN29, ZSCAN30, ZSCAN31, ZSCAN32, ZSCAN4, ZSCAN5A, ZSCAN5B, ZSCAN5C, ZSCAN9, ZSWIM1, ZXDA, ZXDB, ZXDC

Column: 41422_2019_228_MOESM11_ESM.xlsx-surface_data-ENTREZ_gene_symbol
Caption: Surface markers and TF lists (Supplementary information, Table **S6**)  Supplementary Table S6
Genes (1424): A2M, A4GALT, AARS1, ABCA1, ABCA2, ABCA5, ABCA7, ABCA8, ABCB1, ABCC1, ABCC2, ABCC4, ABCC5, ABI3BP, ACAA1, ACE, ACHE, ACKR3, ACP2, ACTB, ACTN1, ACTN4, ACVR1, ACVR2A, ACVR2B, ADAM10, ADAM12, ADAM15, ADAM17, ADAM19, ADAM22, ADAM8, ADAM9, ADAMTS15, ADAMTSL4, ADCY3, ADCY6, ADCY7, ADCY9, ADGRA2, ADGRA3, ADGRE2, ADGRE3, ADGRF1, ADGRF5, ADGRG1, ADGRG2, ADGRG6, ADGRL2, ADGRL4, ADORA1, ADRA2A, ADRA2C, ADRB2, AEBP1, AGPS, AGRN, AGTR1, AGTR2, AHSG, AKAP11, ALCAM, ALPL, ALPP, AMBP, AMIGO1, AMIGO2, ANGPT1, ANGPTL1, ANGPTL2, ANGPTL4, ANO5, ANO6, ANO9, ANPEP, ANTXR1, AOC3, APCDD1, APLF, APLNR, APLP1, APLP2, APMAP, APOB, APOD, APOH, AQP1, AREG, ARSB, ARSF, ARSL, ASAH1, ASIC1, ASPH, ASPN, ATF6B, ATG9A, ATL1, ATP1A1, ATP1A3, ATP1B1, ATP1B2, ATP1B3, ATP6AP1, ATP6V0A1, ATP6V0A2, ATRAID, ATRN, ATRX, AXL, B3GLCT, B3GNT2, B4GALT3, B4GALT5, BACE1, BCAM, BCAN, BCHE, BDNF, BGN, BIRC6, BMP1, BMPR2, BPNT2, BRI3BP, BSCL2, BSG, BST1, BST2, BTD, BTLA, BTN2A1, BTN3A3, C11orf24, C1QTNF2, C1orf159, C3, C4A, C4BPA, C4BPB, C6orf120, CA12, CACHD1, CACNA2D1, CACNA2D2, CACNG6, CADM1, CADM2, CADM3, CADM4, CALCRL, CALR, CALU, CANT1, CANX, CAPNS1, CASD1, CASP7, CCDC126, CCDC80, CCR4, CCR7, CCT4, CD101, CD109, CD14, CD151, CD160, CD163, CD164, CD180, CD19, CD1B, CD1C, CD1D, CD2, CD200, CD200R1, CD22, CD226, CD244, CD27, CD274, CD276, CD28, CD302, CD33, CD34, CD36, CD37, CD38, CD3D, CD3G, CD4, CD40, CD40LG, CD44, CD46, CD47, CD48, CD5, CD53, CD55, CD58, CD59, CD6, CD63, CD68, CD69, CD7, CD70, CD72, CD74, CD79A, CD79B, CD80, CD82, CD83, CD84, CD86, CD96, CDC50A, CDC50B, CDCP1, CDH1, CDH10, CDH11, CDH13, CDH15, CDH17, CDH19, CDH2, CDH3, CDH4, CDH5, CDH6, CDH8, CDH9, CDON, CDSN, CEACAM1, CEACAM6, CEACAM8, CELSR1, CELSR2, CELSR3, CEMIP2, CERCAM, CERS2, CERS6, CES1, CFH, CGN, CHGA, CHL1, CHPF2, CHRNA3, CHST11, CHST12, CHST3, CHST6, CHST7, CHSY3, CLCA2, CLCN2, CLCN6, CLDN12, CLDND1, CLEC12A, CLEC14A, CLEC1A, CLEC1B, CLEC2B, CLEC2D, CLEC5A, CLMP, CLN3, CLN5, CLPTM1, CLPTM1L, CLTC, CLU, CMKLR1, CNNM2, CNNM3, CNNM4, CNR2, CNTFR, CNTN1, CNTN3, CNTNAP1, CNTNAP2, COL11A1, COL12A1, COL14A1, COL1A1, COL1A2, COL26A1, COL2A1, COL3A1, COL5A1, COL5A2, COL5A3, COL6A1, COL6A2, COL6A3, COL6A5, COL6A6, COL7A1, COLEC12, COLGALT1, COLGALT2, CP, CPD, CPM, CPQ, CPVL, CPZ, CR1, CR2, CRB2, CREG1, CRELD2, CRIM1, CRLF1, CRLF2, CRTAP, CSF1, CSF2RA, CSF2RB, CSPG4, CSPG5, CTNS, CTSA, CTSC, CTSD, CTSK, CTSL, CTSV, CXADR, CXCL16, CXCR1, CXCR3, CXCR5, CYBB, CYSLTR1, CYTH1, DAG1, DBH, DCBLD1, DCBLD2, DCHS1, DCN, DCT, DDR2, DGCR2, DISP2, DKK3, DMTF1, DMXL2, DNASE1L1, DNER, DPEP1, DPP4, DPP7, DPY19L4, DSC2, DSG2, DYNC2H1, ECE1, EDEM3, EDNRA, EEF1A1, EEF1D, EFCAB14, EFEMP1, EFNA1, EFNA4, EFNA5, EFNB1, EFNB2, EFNB3, EGFR, ELANE, ELAPOR2, ELFN1, ELFN2, ELOVL4, ELOVL6, EMB, EMC1, EMILIN1, EMILIN2, EMP1, EMP2, EMP3, ENG, ENO1, ENPEP, ENPP1, ENPP3, ENPP4, ENTPD1, ENTPD2, ENTPD7, ENTREP3, EOGT, EPCAM, EPDR1, EPHA1, EPHA2, EPHA3, EPHA4, EPHA5, EPHB1, EPHB2, EPHB3, EPHB4, EPX, ERAP1, ERAP2, ERBB2, ERBB3, ERGIC2, ERLIN1, ERMP1, ERO1A, ERO1B, ESAM, EVI2A, EXTL2, EXTL3, F11R, F13A1, F2, F2R, F2RL3, F3, F5, FAM171A1, FAM171A2, FAM174A, FAM174B, FAM20B, FAM234A, FAM234B, FAP, FAS, FAT1, FAT3, FAT4, FBLN2, FBN1, FBN2, FCAR, FCER2, FCGR1A, FCGR2A, FCGR2B, FCGR3A, FCGR3B, FCGRT, FCRL2, FCRL3, FCRL5, FCRL6, FGA, FGB, FGFR1, FGFR2, FGFR3, FGFR4, FGFRL1, FGL2, FICD, FKBP10, FKBP14, FKBP7, FKBP9, FKRP, FKTN, FLG2, FLNA, FLRT1, FLRT2, FLT1, FLT3, FLT4, FN1, FNDC5, FOLR1, FRAS1, FREM2, FSTL1, FZD4, GAA, GABRA2, GABRB3, GALNS, GALNT1, GALNT11, GALNT17, GALNT5, GAPDH, GAPDHS, GBA1, GDF15, GDPD5, GFRA1, GFRA2, GGCX, GGT1, GGT5, GGT7, GLA, GLB1, GLCE, GLG1, GLMP, GLT8D1, GLT8D2, GMPPB, GMPS, GNPTAB, GNPTG, GNS, GOLIM4, GOLM1, GOLM2, GP5, GPC1, GPC4, GPC5, GPI, GPM6B, GPNMB, GPR107, GPR132, GPR155, GPR174, GPR176, GPR39, GPR65, GPRC5A, GREM1, GRIA2, GRID1, GRIK3, GRN, GUSB, GXYLT1, GZMH, HEG1, HEPACAM, HEPACAM2, HEXA, HEXB, HFE, HGSNAT, HHIP, HHLA2, HLA-A, HLA-B, HLA-C, HLA-DPA1, HLA-DPB1, HLA-DQA1, HLA-DQA2, HLA-DQB1, HLA-DQB2, HLA-DRA, HLA-DRB1, HLA-DRB3, HLA-DRB4, HLA-DRB5, HLA-E, HLA-F, HMCN1, HNRNPK, HNRNPU, HP, HPX, HS2ST1, HS6ST1, HSD11B1, HSD17B2, HSP90AA1, HSP90AB1, HSP90B1, HSPA13, HSPA8, HSPD1, HSPG2, HTR1D, HTR2B, HYAL2, HYOU1, ICAM1, ICAM2, ICAM3, ICAM5, ICOSLG, IDH2, IFI30, IFNAR1, IFNAR2, IFNGR1, IGDCC4, IGF1R, IGF2R, IGFBP3, IGLON5, IGSF1, IGSF3, IGSF8, IKBIP, IL10RA, IL10RB, IL13RA1, IL13RA2, IL17D, IL17RA, IL17RB, IL17RD, IL18R1, IL1R1, IL1R2, IL1RAP, IL27RA, IL2RA, IL2RB, IL2RG, IL36R, IL3RA, IL4R, IL5RA, IL6ST, IL7R, INHBE, INSR, INTS12, ISLR, ITFG1, ITGA1, ITGA10, ITGA11, ITGA2, ITGA2B, ITGA3, ITGA4, ITGA5, ITGA6, ITGA7, ITGA8, ITGA9, ITGAE, ITGAL, ITGAM, ITGAV, ITGAX, ITGB1, ITGB2, ITGB3, ITGB4, ITGB5, ITGB6, ITGB7, ITGB8, ITIH2, ITM2B, ITPR1, ITPR3, ITPRIP, JAG1, JAG2, JAM2, JAM3, JAML, KCNA3, KCNE3, KCNH2, KCNK17, KIAA0319L, KIAA1549, KIDINS220, KIR2DL3, KIR2DL5A, KIR2DS1, KIR2DS4, KIR3DL1, KIRREL1, KIT, KITLG, KLRB1, KLRC1, KLRF1, KLRG1, KNG1, KRT1, L1CAM, LAIR1, LAMA1, LAMA2, LAMA3, LAMA4, LAMA5, LAMB1, LAMB2, LAMB3, LAMC1, LAMC2, LAMP1, LAMP2, LAMP3, LDLR, LEMD2, LEPR, LGALS3BP, LGMN, LIFR, LILRA1, LILRA5, LILRB1, LIPA, LIPG, LMAN2, LMAN2L, LMBRD1, LMBRD2, LMF2, LMNA, LNPEP, LOX, LOXL4, LPAR5, LRFN1, LRP1, LRP10, LRP11, LRP12, LRP1B, LRP2, LRP4, LRP5, LRPAP1, LRRC15, LRRC25, LRRC32, LRRC4B, LRRC8A, LRRC8B, LRRC8C, LRRN1, LRRN4CL, LSAMP, LTB, LTB4R, LTBP1, LTBP3, LTBR, LTF, LUM, LY6K, LY75, LY9, LYPD3, LZTFL1, M6PR, MAN2A1, MAN2A2, MAN2B1, MAN2B2, MARCKS, MBTPS2, MCAM, MCEMP1, MCOLN1, MDGA1, MEGF8, MELTF, MERTK, MET, METTL9, MFAP3, MFAP3L, MFAP4, MFAP5, MFGE8, MFNG, MFSD8, MGAT4B, MGAT5, MGAT5B, MIA3, MICA, MICB, MILR1, MINPP1, MME, MMGT1, MMP13, MMRN1, MOXD1, MPHOSPH9, MPO, MPZ, MPZL1, MPZL2, MR1, MRC1, MRC2, MRGPRF, MS4A1, MSLN, MSR1, MST1R, MUC16, MUC4, MXRA5, MXRA8, MYH9, MYL6B, MYOF, MYORG, NAAA, NAALADL2, NAGA, NAGLU, NAGPA, NAV2, NCAM1, NCAM2, NCEH1, NCLN, NCOR2, NCR3, NCSTN, NECTIN1, NECTIN2, NECTIN3, NEGR1, NELL1, NEMP1, NEO1, NEU1, NFASC, NID2, NKTR, NLGN1, NLGN2, NLGN4X, NMUR1, NOCT, NOMO3, NOP56, NOTCH1, NOTCH2, NPC1, NPR1, NPR2, NPR3, NPTN, NPTX1, NPTX2, NPY1R, NRCAM, NRP1, NRP2, NT5E, NTM, NTN3, NTNG1, NTRK1, NTRK2, NTRK3, NTSR1, NUP210, NXF2, NXPH4, OGFOD1, OGN, OLFM1, OLFML2A, OLFML2B, OLFML3, OLR1, OPCML, ORM1, OSCAR, OSMR, OSTM1, P2RX1, P2RX4, P2RX7, P2RY10, P2RY11, P2RY8, P3H1, P3H4, P4HA1, P4HA2, PA2G4, PACC1, PANX1, PARM1, PBXIP1, PCBP2, PCBP3, PCDH1, PCDH15, PCDH17, PCDH18, PCDH19, PCDH20, PCDH7, PCDH9, PCDHA10, PCDHA11, PCDHA6, PCDHGA12, PCDHGA8, PCDHGA9, PCDHGB1, PCDHGB4, PCDHGB5, PCDHGB7, PCDHGC3, PCDHGC5, PCYOX1, PDCD1, PDCD1LG2, PDE4B, PDGFRA, PDGFRB, PEAR1, PECAM1, PFN1, PGAP1, PGAP6, PHB2, PI16, PIEZO1, PIEZO2, PIGG, PIGN, PIGS, PIGT, PILRA, PKD2, PKHD1L1, PKM, PLA2G3, PLA2R1, PLAT, PLAU, PLAUR, PLBD1, PLBD2, PLD3, PLD4, PLOD1, PLOD2, PLOD3, PLP2, PLPP1, PLPP2, PLPP3, PLTP, PLVAP, PLXDC1, PLXNA1, PLXNA2, PLXNA3, PLXNA4, PLXNB1, PLXNB2, PLXNB3, PLXNC1, PLXND1, PMEL, PMEPA1, PNPLA6, PODXL, PODXL2, POFUT2, POFUT4, POGLUT3, POMK, POMT1, POMT2, PON1, PON2, POPDC1, POSTN, PPIAL4A, PPIB, PPM1L, PPT1, PPT2, PRELP, PRF1, PRG2, PRKCSH, PRNP, PROCR, PROM1, PROM2, PRRC2C, PRSS23, PRSS35, PSAP, PTAFR, PTBP1, PTCH1, PTGDR2, PTGER2, PTGER3, PTGFRN, PTGIR, PTGS2, PTK7, PTPRA, PTPRB, PTPRC, PTPRD, PTPRF, PTPRG, PTPRJ, PTPRK, PTPRM, PTPRQ, PTPRS, PTPRZ1, PTTG1IP, PVR, PXDN, QSOX1, QSOX2, RAB5C, RAET1G, RALY, RAMP3, RCN1, RCN3, RECK, RELL1, RERG, RET, RFNG, RHBDF2, RNF13, RNF130, RNF149, ROBO1, ROR1, ROR2, RPL17, RPL18, RPL19, RPL21, RPL27A, RPL28, RPL3, RPL32, RPL35, RPL35A, RPL37A, RPL9, RPLP2, RPN1, RPN2, RPS15A, RPS23, RSL1D1, RTN4, RTN4R, RYK, RYR3, S1PR1, S1PR2, S1PR3, S1PR4, S1PR5, SCAP, SCARA3, SCARA5, SCARB1, SCARB2, SCARF2, SCN2A, SCN2B, SCN4B, SCN7A, SCNN1D, SDK1, SDK2, SEC22B, SEL1L, SEL1L3, SELL, SELP, SELPLG, SEMA3A, SEMA3C, SEMA4A, SEMA4B, SEMA4C, SEMA4D, SEMA4F, SEMA4G, SEMA5A, SEMA6B, SEMA7A, SERINC1, SERPINA1, SERPINA3, SERPINB2, SERPINE2, SERPINF1, SERPING1, SERPINH1, SERPINI1, SEZ6L2, SGCB, SGCD, SGCE, SGCZ, SIDT2, SIGLEC1, SIGLEC10, SIGLEC12, SIGLEC5, SIGLEC6, SIGLEC7, SIGLEC9, SIL1, SIRPA, SIRPB1, SIRPG, SLAMF1, SLAMF6, SLAMF7, SLC11A2, SLC12A2, SLC12A5, SLC12A6, SLC12A7, SLC12A9, SLC14A1, SLC15A2, SLC15A3, SLC15A4, SLC19A1, SLC19A2, SLC1A3, SLC1A4, SLC1A5, SLC22A16, SLC22A23, SLC22A4, SLC22A5, SLC23A2, SLC26A2, SLC26A5, SLC26A6, SLC29A1, SLC29A2, SLC29A4, SLC2A1, SLC2A13, SLC2A4, SLC2A5, SLC2A9, SLC36A4, SLC38A1, SLC38A12, SLC38A6, SLC38A9, SLC39A10, SLC39A14, SLC39A6, SLC39A8, SLC3A2, SLC43A1, SLC43A3, SLC44A1, SLC44A2, SLC44A5, SLC45A2, SLC45A4, SLC46A1, SLC4A2, SLC4A7, SLC5A1, SLC5A3, SLC60A1, SLC6A11, SLC6A14, SLC6A15, SLC6A2, SLC6A6, SLC6A8, SLC6A9, SLC7A1, SLC7A2, SLC7A5, SLC8A1, SLC8B1, SLC9A1, SLC9A7, SLC9A9, SLC9D1, SLCO2A1, SLCO3A1, SLCO4A1, SLCO4C1, SLIT2, SLIT3, SLITRK2, SLITRK3, SLITRK4, SLITRK6, SMO, SMPD1, SMPDL3B, SNRPD2, SORCS1, SORCS2, SORL1, SORT1, SPANXB1, SPPL2A, SPPL2B, SPRING1, SQOR, SRSF3, SSR1, SSR2, ST14, ST3GAL1, ST3GAL4, ST3GAL5, ST3GAL6, ST6GALNAC3, ST8SIA4, STAB1, STEAP4, STIM1, STS, STT3A, STT3B, SUCNR1, SUCO, SULF1, SULF2, SUMF1, SUN1, SUN2, SUSD1, SUSD2, SUSD5, SV2A, SYPL1, TACSTD2, TAGLN2, TBXA2R, TCTN2, TEK, TENM1, TENM2, TENM4, TF, TFPI, TFPI2, TFRC, TGFB1, TGFBR2, TGFBR3, THBD, THBS1, THBS2, THBS3, THSD1, THSD4, THSD7A, THY1, TIE1, TIGIT, TIMP1, TLL1, TLL2, TLR1, TLR2, TLR3, TLR4, TLR9, TM2D1, TM2D3, TM9SF1, TM9SF3, TMC7, TMED4, TMED7, TMED9, TMEFF1, TMEM106B, TMEM106C, TMEM131, TMEM131L, TMEM132A, TMEM132B, TMEM132E, TMEM156, TMEM179B, TMEM181, TMEM200B, TMEM245, TMEM248, TMEM25, TMEM259, TMEM26, TMEM63A, TMEM63B, TMEM63C, TMEM87A, TMEM87B, TMEM9, TMEM94, TMIGD2, TMPRSS5, TMX3, TMX4, TNC, TNFRSF11A, TNFRSF11B, TNFRSF13B, TNFRSF14, TNFRSF17, TNFRSF1A, TNFRSF21, TNFRSF25, TNFRSF8, TNFRSF9, TNFSF18, TNXB, TOR1AIP1, TOR1AIP2, TOR1B, TOR3A, TPBG, TPI1, TPP1, TPTE, TRAP1, TRB, TRHDE, TRHR, TRPC6, TRPV2, TSHR, TSPAN1, TSPAN13, TSPAN14, TSPAN15, TSPAN18, TSPAN2, TSPAN3, TSPAN31, TSPAN33, TSPAN4, TSPAN6, TSPAN8, TSPAN9, TTC17, TTYH2, TTYH3, TUBA4A, TUBB, TUBB4B, TUBB6, TXNDC15, TYR, TYRO3, TYRP1, UBA1, UGGT1, UGGT2, UGT1A9, UGT8, ULBP2, ULBP3, UNC5A, UNC5B, UNC5C, UQCRC2, UST, VAMP5, VASN, VCAM1, VCAN, VDAC1, VDAC2, VEGFC, VIM, VIPR1, VNN1, VNN2, VSIR, VSTM1, VSTM4, VTN, VWF, WDR13, WNT11, WNT5A, WNT5B, XRCC6, YBX1, YWHAQ, ZC3HAV1, ZDHHC23, ZDHHC5, ZNF844, ZP4
